Source: Rummagene, which extracts columns of genes from supplementary tables. Genes are given as human symbols even where the study used another organism, and not in the table's order.

Genes (6): RETREG1 EIF2AK3 ATF4 HSP90AA1 PRMT3 DDIT3
Column: fnmol-17-1443401.nxml-Table_1-Target

Paper: PMC11688397
